Gene lists read by software from the paper's tables and supplementary files (Rummagene). Names were converted to human gene symbols, whatever the organism studied; row order is not kept.

Genes (7): ADCY3 CACNG4 DNAJC27 EFR3B ERBB4 MMP9 SLC12A5
Column: 41398_2021_1248_MOESM3_ESM.xlsx-S7-Unnamed_11
Caption: To validate any associations, we conducted meta-analyses within three validation cohorts (i.e. STOP-PD II, CANBIND-**1**)  Supplementary Tables

Genes (20): BDNF COMT FKBP5 GNB3 GRIK4 GSK3B HTR1A HTR1B HTR2A HTR3A HTR3B HTR6 IDO2 MAOA NR3C1 OPRM1 SLC6A2 SLC6A4 TPH1 TPH2
Column: 41398_2021_1248_MOESM3_ESM.xlsx-S9-Supplementary_Table_9_Associations_with_variants_in_candidate_genes_previously_implicated_in_antidepressant_response_see_Fabbri_et_al_2014
Caption: To validate any associations, we conducted meta-analyses within three validation cohorts (i.e. STOP-PD II, CANBIND-**1**)  Supplementary Tables

Genes (44): ABCA13 ALX4 AUTS2 BMAL1 BMP5 BNIP3 CACNA1A CACNA1E CAMK1D CDH17 CTNNA3 CUX1 EPS8L3 EXOC4 FHIT GABRB3 GRIN2B GRM8 IL11 ITGA9 KIF26B KMT2E LHFPL3 MTMR12 NAALADL2 NCALD NCAM1 NELL1 NRG1 NRXN3 NUAK1 PLA2G4A PON2 PREX1 PROK2 RAPGEF5 RBFOX1 RGS17 RORA SLIT3 STMN2 UST ZNF385D ZNF536
Column: 41398_2021_1248_MOESM3_ESM.xlsx-S12-Unnamed_3
Caption: To validate any associations, we conducted meta-analyses within three validation cohorts (i.e. STOP-PD II, CANBIND-**1**)  Supplementary Tables

Genes (50): ABCB1 ACE ADRA2A AGTR1 APOE BDNF BMP7 CLOCK COMT CREB1 CRHR1 CYP2C19 CYP2C9 CYP2D6 CYP3A4 DRD2 DRD3 FKBP5 GNB3 GRIA1 GRIK2 GRIK4 GRIN3A HTR2A HTR2B HTR3A HTR3B HTR6 IL10 IL11 IL1B IL6 IL6R NOS1 NR2E1 NR3C1 NRXN1 NRXN2 NRXN3 NTRK2 PAPLN PLXDC2 SLC1A2 SLC6A11 SLC6A2 SLC6A3 SLC6A4 TPH1 TPH2 UBE3C
Column: 41398_2021_1248_MOESM3_ESM.xlsx-S14-Supplementary_Table_14_Association_of_previously_investigated_genes_from_MAGMA_analyis_for_remission_status_and_change_in_MADRS_score; 41398_2021_1248_MOESM3_ESM.xlsx-S14-Unnamed_2
Caption: To validate any associations, we conducted meta-analyses within three validation cohorts (i.e. STOP-PD II, CANBIND-**1**)  Supplementary Tables

Paper: PMC7884410
